Paper: PMC13701921
Source: Rummagene, which extracts columns of genes from supplementary tables. Genes are given as human symbols even where the study used another organism, and not in the table's order.

Column: v1.xml-Table_1-Gene
Genes (12): PRKCA, PLG, CXCL8, CXCL10, FGF7, AREG, LCN2, SERPINE1, CDKN1A, MTNR1A, NFKB1, ERBB2

Column: v1.xml-Table_4-Hormone
Genes (6): PLOD1, PRL, AMH, MCAT, SLC10A4, BRD2
